Paper: PMC3149124
Source: Rummagene, which extracts columns of genes from supplementary tables. Genes are given as human symbols even where the study used another organism, and not in the table's order.

Column: eji0039-2459.nxml--Unnamed_5
Caption: resulted in amino acid substitutions at positions 10 and 11 in the Tp1214–224 epitope (**Table 4**)  Identification of variation in Tp1 and Tp2 epitopesCCAPCATHGTGVAAGK
Genes (6): CAT, GGT1, OCA2, FBN2, FUT1, MPG
